Paper: PMC8531035
Source: Rummagene, which extracts columns of genes from supplementary tables. Genes are given as human symbols even where the study used another organism, and not in the table's order.

Column: 41467_2021_25731_MOESM7_ESM.xlsx-Sheet1-Drug_target_gene
Caption: PCSK9, and CEACAM16 through LDL-C; LPL through HDL-C; and ALDH1A2 through TG (Supplementary Data **4**)  Supplementary Data 4
Genes (140): UCN, DDR1, GSTM4, HLA-DQA2, PLG, NOTCH4, SLC18A1, RPL7A, PTPN13, ANGPTL4, C2, RSPO3, ANGPTL3, HMGCR, CYP21A2, NEU1, FDFT1, NCR3, HSPA1A, NRBP1, PVR, HLA-DRA, SLC12A5, NAT2, LILRB2, APOE, AMPD3, PLTP, ACP2, APOA4, INSR, CGREF1, EGFL8, LILRB5, EHMT2, KLHL8, ATG4C, GCKR, ST3GAL4, APOC2, DAGLA, FPR3, MMP9, SFTA2, SLC44A4, LILRA5, CILP2, OBP2B, GPR61, DCPS, LILRA6, STX1A, NECTIN2, ITGB3, HLA-C, LDLR, TNXB, LPL, C6orf15, SLC22A1, SLC22A3, LTA, GSTM2, CTSA, TNF, NR1H3, MPIG6B, LILRA4, PSMA5, RPL17, HSD17B11, APOM, RGS12, APOB, TSSK6, GALNT2, PSMB9, PCSK7, FEN1, IGF2R, ABCA1, LACTB, MARK4, BLK, PTPRJ, VEGFA, HSPA1B, ABHD16A, TOP1, HLA-DRB1, HLA-DOB, CBLN3, LTB, NPC1L1, CEACAM16, SIK3, SIDT2, CAD, NCAN, LPA, CELSR2, AGER, PPARG, HAPLN4, GIPR, PCSK9, BACE1, FPR1, CFB, CETP, NDUFA13, PSMB8, EMILIN3, LPAR2, LILRA3, LIPG, HLA-B, DHODH, CTSB, HP, LIPC, PEPD, SLC22A2, TNKS, ALDH1A2, SCARB1, SMARCA4, ATRAID, BCAM, APOA5, RPS9, HGFAC, C4B, AMPD2, SLC5A6, GDF7, APOC1, APOC3, APOA1, SLC12A3

Column: 41467_2021_25731_MOESM4_ESM.xlsx-Sheet1-Druggable_gene
Caption: one or more of the major circulating lipid subfractions applying a P value < **1**  Supplementary Data 1
Genes (337): RPL7A, SEMA3G, PDGFC, RSPO3, MMP9, HLA-DRB5, UGT1A4, GSTM3, OR4C16, PEPD, SEMA3F, UGT1A10, CD300LG, RPS6KA1, INHBC, CACNB1, UCN, NCR3, CES3, AKT1, HCAR1, SLC22A1, EGFL8, HAPLN4, PSMB10, UGT1A8, MOGAT2, HSD3B7, GPIHBP1, TNNC1, STKLD1, PROCR, ALOX5, RPL19, NAT2, CBLN3, PRSS53, C2, FPR2, APOA1, NECTIN2, ST3GAL4, SLC22A3, BACE1, PSKH1, MARK4, H3-3B, GPR146, MAP3K4, TECTB, TYRO3, ESR1, NEU1, ADAMTS13, SLC22A2, GPER1, UGT1A9, FLT3LG, FZD9, KCNK16, CATSPER2, NOTCH4, AGER, CCL22, PSMA5, CD40, PLTP, LPL, NCAN, MAP3K11, ADH5, FGF21, SLC9A1, GGT7, BCAM, SERPINA1, SERPINA6, GALNT2, PRSS36, MAP2K7, CPS1, SAE1, PBRM1, LILRA6, LPA, L3MBTL3, UGT1A6, HLA-G, ADH4, CARM1, SFN, HSD17B11, MAPK10, LILRA4, PSMA1, GSTM1, DUSP3, DAGLA, HGFAC, PCSK7, LILRB5, GALK1, BAZ2A, MYH7B, GIPR, CELSR2, CTSA, SIK3, CYP26A1, FPR3, HLA-DOB, NFKB1, PKM, MFAP1, PDIA3, ATRAID, PLA2G15, GSTM2, PPARA, MET, ABCB11, HMGCR, TUBB, HLA-DRB1, BLK, NPC1L1, UGT1A7, SIDT2, GDF7, SCARB1, SLC5A6, PRSS8, ITIH4, LPAR2, ALDH2, MST1R, FRK, C4A, CAD, CSNK1G3, MPIG6B, PSMB9, APOM, ANGPTL3, HSPA1A, BCAT2, ITIH3, PSMC3, ADAM10, AOC1, RPS28, HLA-DRA, PSMD3, HPN, NRBP1, RPS9, FKBP6, LILRA5, PSMB8, NDUFA13, NISCH, INSR, CETP, TNXB, GSS, CRY2, PPY, CGREF1, NDUFA7, ASGR1, ADRB1, HLA-DQA2, NR1I2, RHCE, HDGF, APOB, HPD, RPL5, PTPRJ, HLA-B, FN1, KCNJ4, GSTM4, EMILIN1, C4B, AMPD2, NEK4, CSF3, EDEM2, APOA4, FEN1, FDFT1, FPR1, STX1A, PTPN13, SOST, TNKS, SLC44A4, PTPN11, MAS1L, APOC2, SMARCA4, ERBB2, RELA, C6orf15, RAF1, PIP4K2C, SCUBE3, DHODH, DMPK, UGT1A3, DPEP3, LTB, SERPINA10, DPEP2, CDK12, OR4A16, GSTM5, CSF1, LTK, CYP21A2, HSD11B2, LDLR, LILRB2, SLC12A4, CTRL, DDR1, EHMT2, H1-2, LILRA3, PVR, GANC, ABHD6, RPL6, NR0B2, MAPKAPK5, METAP1, HNF4A, LGR4, SLC12A3, MMP24, PNMT, GDF5, OR2H1, ITIH1, HFE, HLA-C, AGRP, IGF2R, APOE, HSPA1B, GCKR, HCAR3, LIPG, APOH, ITGB3, SFTA2, ERP29, CFB, CHST1, TNF, ANGPTL4, SCN1B, OBP2B, LAIR1, CEACAM16, KCNK17, TOP1, APOA5, MAP3K19, UGT1A1, AURKB, ITGB4, WNT9B, CES4A, CYP26C1, GFOD2, EMILIN3, PLA2G6, HCAR2, CTSB, LCT, LTA, KCNK7, GPR61, NPEPPS, SLC12A5, APOC1, F2, PPARG, LRPAP1, KHK, APOC3, UGT1A5, DAGLB, RPL17, RGS12, FOLH1, CYP7A1, FCGRT, AMPD3, TSSK6, CAMKV, PDE3A, ABCA1, SLCO1B1, DCPS, LCAT, HP, TMED1, PPIL2, ATG4C, H4C3, NDUFS3, RHD, RPL13A, INHBE, PCSK9, ABHD16A, GSK3B, LIPC, VEGFA, ADAMTS10, ACP2, BMP8A, MYL4, AKR1C3, NR1H3, ALDH1A2, RPS11, KLHL8, OR11A1, TNNC2, VKORC1, PLG, VIM, CILP2

Column: 41467_2021_Article_25731.nxml--Drug_target_gene
Caption: drug targets. Replicated targets included the licensed LDL-lowering drug targets PCSK9 and NPC1L1 (Table **2**)  Tissue specificity for replicated genes encoding drug targetsAPOA5SLC12A3CEACAM16APOC3APOA4APOBAPOA1NPC1L1GPR61PCSK9APOC1CETPADAMTS13CILP2LPLAPOECELSR2ALDH1A2ANGPTL4PVRNDUFA13CARM1VEGFASIK3TMED1PSMA5SMARCA4RPL7A
Genes (28): GPR61, SLC12A3, PSMA5, APOA5, RPL7A, ADAMTS13, APOE, APOC1, NPC1L1, SIK3, TMED1, CARM1, ANGPTL4, CETP, PCSK9, APOB, CILP2, NDUFA13, VEGFA, LPL, APOA1, APOA4, SMARCA4, ALDH1A2, PVR, CELSR2, CEACAM16, APOC3

Column: 41467_2021_25731_MOESM5_ESM.xlsx-Sheet1-Druggable_gene
Caption: when instrumented for a reduction in LDL-C or TG and/or elevation in HDL-C (Fig. **2**)  Supplementary Data 2
Genes (338): SLC18A1, CPS1, ABCB11, ANGPTL3, C6orf15, VIM, APOC2, GSTM4, NFKB1, HSD3B7, SLC12A4, UGT1A9, BMP8A, NISCH, AMPD2, LCAT, HP, NR0B2, NPEPPS, APOM, ADH4, CTRL, GPER1, CSF1, MST1R, CAD, RELA, AKR1C3, UGT1A7, FPR1, APOC1, FPR3, GSTM5, GGT7, TMED1, DPEP2, CARM1, ADRB1, HSD17B11, FCGRT, NEU1, H3-3B, ANGPTL4, SLCO1B1, KCNK7, CCL22, SEMA3G, EMILIN1, FZD9, BAZ2A, UGT1A8, APOA4, CRY2, LACTB, SLC12A5, MAPKAPK5, MAPK10, CTSB, OR11A1, NDUFA13, PTPN13, UGT1A5, NAT2, FOLH1, HSD11B2, CELSR2, EDEM2, RPL7A, C2, NRBP1, FKBP6, DAGLB, GPR146, TNF, OBP2B, ITIH4, KHK, HGFAC, EHMT2, RAF1, TNNC1, LILRB2, GANC, DMPK, ABHD6, CYP7A1, HPN, DDR1, SERPINA6, ERP29, LILRA5, LILRA6, ST3GAL4, GFOD2, MAP3K11, HSPA1B, TNXB, SERPINA1, PROCR, CAMKV, FDFT1, MAP2K7, GIPR, AGRP, DPEP3, RPL17, UGT1A4, BCAT2, UGT1A6, ABHD16A, GSTM3, SLC44A4, MPIG6B, SCARB1, GALK1, ALDH2, CYP21A2, HLA-C, TNNC2, TOP1, DHODH, CSF3, RPL5, CTSA, KCNK16, PSMD3, VKORC1, PTPRJ, ALDH1A2, PDIA3, ERBB2, LIPC, OR4A16, LTB, GPIHBP1, HDGF, LRPAP1, HCAR3, LTA, AKT1, FLT3LG, PPIL2, DCPS, BLK, GSK3B, RPS9, PBRM1, SEMA3F, HAPLN4, WNT9B, CGREF1, LGR4, CDK12, HCAR1, UGT1A10, DUSP3, CFB, HPD, NCAN, CYP26C1, ALOX5, STX1A, LDLR, PDE3A, PRSS36, SFN, PVR, LPA, BCAM, APOE, LILRA3, F2, MAP3K4, RPS28, MMP9, EGFL8, HLA-DQA2, PSMB10, PRSS8, FPR2, METAP1, NDUFA7, ACP2, PTPN11, LPL, MMP24, ADAMTS10, PCSK7, PKM, PLA2G6, CEACAM16, SCN1B, NPC1L1, SLC22A3, MOGAT2, FRK, GDF7, KLHL8, MAS1L, GCKR, HLA-B, OR4C16, SERPINA10, SMARCA4, MYH7B, ATRAID, HMGCR, EMILIN3, PEPD, RHCE, MET, CILP2, TYRO3, TNKS, KCNK17, SAE1, HNF4A, CES4A, PDGFC, OR2H1, AURKB, AMPD3, PNMT, GALNT2, IGF2R, NR1I2, C4B, TUBB, GDF5, HLA-DOB, ITGB3, CATSPER2, PSMC3, CACNB1, PLG, FEN1, ATG4C, CD40, NECTIN2, NOTCH4, NR1H3, LILRB5, STKLD1, ITIH3, HSPA1A, RGS12, AOC1, PCSK9, LPAR2, LAIR1, TSSK6, RHD, MYL4, PSMB8, APOB, LCT, RPL13A, ADAM10, AGER, NEK4, VEGFA, MFAP1, SIDT2, APOC3, SFTA2, PPARA, HLA-DRA, CYP26A1, GPR61, SOST, PIP4K2C, TECTB, RSPO3, ADH5, L3MBTL3, GSTM1, HLA-DRB5, UCN, APOH, CSNK1G3, RPS11, DAGLA, NDUFS3, MAP3K19, PPY, CBLN3, RPL6, CETP, HFE, HCAR2, SIK3, LIPG, UGT1A1, ESR1, FGF21, ADAMTS13, INSR, NCR3, ITGB4, LILRA4, MARK4, SLC5A6, PLTP, PRSS53, SLC22A2, PLA2G15, GSS, APOA1, ITIH1, BACE1, INHBE, SCUBE3, ABCA1, HLA-G, APOA5, RPS6KA1, FN1, SLC12A3, PSMA5, KCNJ4, ASGR1, SLC22A1, PSKH1, PSMA1, H4C3, H1-2, INHBC, HLA-DRB1, UGT1A3, C4A, RPL19, CHST1, GSTM2, LTK, CD300LG, PPARG, SLC9A1, CES3

Column: 41467_2021_25731_MOESM6_ESM.xlsx-Sheet1-Gene
Caption: website (https://bnf.nice.org.uk/), which comprises prescribing information for all UK licensed drugs. Out of the **3**  Supplementary Data 3
Genes (46): ADRB1, PCSK9, ANGPTL3, NDUFS3, PSMB8, BLK, PDE3A, ABCA1, FDFT1, PLG, F2, ALOX5, AKT1, PSMB10, HMGCR, LTA, PPARG, CACNB1, PSMB9, PPARA, PSMA1, RAF1, PSMA5, PSMC3, LTB, DHODH, NDUFA13, TOP1, MET, NPC1L1, NISCH, ESR1, NDUFA7, VEGFA, INSR, TUBB, ALDH2, GSK3B, CETP, ITGB3, ERBB2, NR1H3, CYP26A1, FRK, TNF, SOST
